Paper: PMC5850034
Gene lists read by software from the paper's tables and supplementary files (Rummagene). Names were converted to human gene symbols, whatever the organism studied; row order is not kept.

Column: ciw767_suppl_supplemental_table_3.xlsx-SuppTable3-Supplementary_Table_3_List_of_42_DEGs_identified_in_SLE_compared_to_matched_controls
Caption: Click here for additional data file
Genes (42): BATF2, BST2, CIMAP1B, CLEC4A, CMPK2, CMTR1, DDX60, DHRS9, DTX3L, EIF2AK2, EPSTI1, FAM90A10, FBXO6, H2AB1, HERC5, HERC6, IFI27, IFI44, IFI44L, IFIT1, IFIT2, IFIT5, IFITM3, IRF7, IRF9, ISG15, LAP3, LGALS3BP, LY6E, OAS2, OAS3, OTOF, PARP12, PLSCR1, RSAD2, RTP4, SIGLEC1, SMTNL1, STAT2, TRIM22, TRIM5, ZCCHC2
